Paper: PMC4899846 (part 1 of 3)
Source: Rummagene, which extracts columns of genes from supplementary tables. Genes are given as human symbols even where the study used another organism, and not in the table's order.

Column: ncomms11795-s3.xlsx-TotalProteinID-Unnamed_2; ncomms11795-s3.xlsx-FilteredProteinList-Gene
Caption: Supplementary Data 2Raw data of identification of protein-protein interactions by mass pectrometry
Genes (1813): CGN, PSMC3, CLN6, DDX24, UACA, PPP6R3, YWHAG, EMC3, SNX4, SNRPD3, RPS3, PUF60, POLR2I, SEC23IP, FMNL1, RPL18, HACL2, MYL6, YWHAH, SAFB2, RAB11A, SPTBN1, THOC1, TGM1, SMNDC1, GAS2L3, ATAD3A, NONO, STK26, PBDC1, DNAJA2, EDIL3, NOL9, SCD, GABBR1, TUBB2B, NOC4L, TBL2, MYL11, RNF185, DNAJA1, MSH2, HIPK4, CEP70, RPS2, OSGEP, P4HA2, SMARCA5, GNAI3, EPHA7, CKB, HNRNPA2B1, ADD1, OSBPL8, RPL28, ATXN2, CLPTM1, IL18R1, VCP, TMEM209, NCKIPSD, DNAJB11, RCC1, SRP14, SDHB, ANAPC7, CLSTN3, DDOST, PFKP, FXR2, CLU, NUFIP2, AP2B1, RHOG, CORO1B, CPSF4, WTAP, STXBP3, TOMM22, OBI1, KRT6B, EXOSC2, HSPA4L, ATP6AP2, DDX20, MYO5C, GRK6, KRT9, TECR, CCT6A, ACTR3, MAN2A2, PLCB2, TRIP13, PWP2, DNAJB12, ITM2C, RBM14, ANXA1, POMGNT2, EPB41, ACP1, C16orf96, TAOK2, HNRNPA0, GMPPA, VAT1, ERLEC1, RIOK1, SLFN11, PDIA4, SRSF4, EXOSC5, MCM7, PPP1R9B, ARAF, PSIP1, AGXT2, SLC30A5, RBBP4, TLN1, MYL1, RPL26, SNU13, MYO5A, DHX30, APOB, EPHX1, SLC2A1, LSM3, TPM1, TMEM59, RPS27L, EIF4G1, GLIPR2, NPLOC4, LSM6, BOP1, POLR2H, RCN1, PPP2CB, UHRF1, EMC6, U2SURP, PIGG, GSPT1, RHOB, EXOSC4, KPNB1, LSM12, DDX47, NF2, BCLAF1, HBB, FLT3, ACTR2, APOBEC3F, CSNK2B, TMEM201, PSMD1, PTBP1, CYC1, DDX39A, H1-0, POLD1, FKBP8, PFAS, SEC22B, OTUD4, WDR75, GNAS, SPTAN1, CERS2, C5orf15, EXOSC6, DCD, POLR2E, HMGB1, SNRPA1, LSM14A, YTHDC1, IMMT, GPHRB, TPR, NCSTN, MGAT1, SLIT2, MACROH2A2, MARK2, RAN, MAT2A, CYFIP2, RING1, TJP1, CDKAL1, MROH2A, PAG1, HM13, HYOU1, SRM, HELLS, CHAF1B, NYAP2, CLGN, FRYL, RAB1B, LMBR1, TUBGCP4, CNOT6L, USP1, POLDIP3, VRK3, GAP43, SQSTM1, RHOBTB3, PBRM1, NEDD8, GAPDH, TUBG1, P3H4, CDC123, VDAC3, ST13, CLNS1A, DNAJC16, CCDC86, RBM10, TSC2, PLOD2, S100A9, IGF1R, CAMK2G, EEF1A1, APMAP, MRPS31, HNRNPH1, AHSA1, SMARCA4, MCM4, CKAP5, KRT31, HBD, NUP93, EIF3K, EIF3L, GOLGA7, MRPL24, DSC3, GALK1, YIF1B, ZC4H2, PSMC1, POMK, SLAIN2, PALM2AKAP2, RNPS1, PSMB2, DAG1, CHCHD3, WWP2, STOM, WDR18, RDH11, ABCF1, HTRA2, CCAR2, LCN1, UBTF, IMP4, SART1, RPL15, PHB2, HNRNPH3, SLC1A5, IPO9, DIPK2A, ROCK1, PEX3, KRT5, HSPA4, DPM1, ZNF598, H4C2, PIGS, CHUK, DDX21, SRSF10, HACD3, MYBPH, ERBB2, IDH2, RPL29, PSMC5, CASC3, EML4, NOL11, KIF23, NDUFS2, S100A8, LYAR, MUSK, RPL10, ZMPSTE24, CDKN2A, PKN2, EFHD2, SQLE, NDUFV1, HNRNPU, SLC39A7, RBM17, SUPT16H, FBN1, APRT, RRP9, CKM, FKBP4, LGALS7, YEATS4, BAG3, SMC3, RAB2A, MED8, RAB14, ADNP, MRPL11, BCCIP, OGDH, PGRMC2, RPLP2, CPNE1, GLYR1, SYNCRIP, PURA, CD2BP2, MRPS28, ADGRG7, RPL6, JUP, ERH, PLOD1, TRIM28, PPP3CA, ADAM10, UFD1, PELO, BANF1, TMEM126A, RFXANK, SEC63, SRSF1, HDLBP, RPS14, PTPRS, SPCS3, DCTN4, SLC25A6, SIPA1L3, MRPL39, SNRNP70, TAX1BP1, PHGDH, POLR2C, RAB5C, NSF, CYP51A1, ENO2, YME1L1, FNDC3A, PSMD2, PGBD1, ALDH18A1, CNN3, RPL37A, RBFOX2, MRPS27, HERPUD1, TXN, PNN, CCT2, TFRC, SMC1A, TNNT3, PGK1, SBSN, ATP6V1H, RAP1GDS1, RAPGEF2, H1-4, RARS1, TM9SF3, CTSD, PDIA6, CHAF1A, BUB3, CNNM3, SSBP1, UBQLN2, RPL21, RPS13, EIF3E, MOV10, NUP43, ZYX, IDH3A, EBP, RARS2, STAT1, BOD1L1, NOP2, NDUFS3, WDR12, IPO4, KPNA6, ABCD3, CDC5L, HNRNPA3, DDX19A, PARP1, SSB, MFAP1, SLC12A2, GLE1, NTPCR, MRPS26, WIZ, PKP4, PLEKHG3, PCGF6, ATP1B3, BZW2, MMGT1, CKAP2, STK38, RPL24, ARG1, GLUD1, THOC6, RPL17-C18orf32, PRDX6, PSMD11, SLC20A1, HELZ, SYVN1, P4HB, RPS17, CNP, HSD17B11, GFPT1, CLSTN2, RPS10, NOP58, THOC7, AFAP1, MTDH, EPB41L2, CNOT7, EMC2, DAPK1, ARPC2, CPSF6, MRPL43, RPS20, NDUFS1, GART, TMEM109, ARHGAP17, WDR1, MPRIP, MTHFD1, KRR1, SLC25A10, TDP1, PPP1R9A, SLC27A4, PSMB3, RANBP9, PRC1, RBM15B, EIF4H, ATP1B1, MRPS18B, FLOT2, SCFD2, SIPA1L1, WDR5, CUL1, RPS28, TCP1, CAV1, SUPT5H, HDGFL3, KIFBP, RPL23, TENM3, CFL1, EMC10, HSPG2, TMX3, CCT3, ARHGEF2, SYNE1, RMDN3, LRP10, ELAVL1, PGD, RPL27, PPP5C, SPTLC1, SDHA, COQ8A, HNRNPM, ARMC6, ATP5PO, SAMM50, AGO2, LYZ, ECM1, RRP7A, SOAT1, RPN1, GPATCH11, RUVBL2, SRPK1, NHP2, RBMY1D, PIP, SNX27, H2AC6, BAZ1B, TM9SF1, CAVIN3, NCDN, PLD1, TMED10, FUCA2, PHF5A, PEBP1, LRRFIP2, SEC11A, PDHB, EBNA1BP2, DYNC1I2, GCAT, PRPF19, RHOA, ANKLE2, MLEC, IREB2, EEF1G, RPS12, SF3B5, PML, RPL14, HSPB1, EIF3A, CNIH4, HMGCS1, DAD1, KDM2A, ASCC3, LRRC47, PRKAR1A, GSDMA, MAGED2, SRSF12, SFPQ, AQP4, SLC30A7, LZTS2, BAG5, ITGB1, DAP3, TMED3, LSM2, HADHB, EXOSC8, MAP4, EIF3I, MANEA, RPL19, PCMT1, GPAA1, PRPF6, PGAM5, UGCG, RACK1, POF1B, HSPA9, SPECC1L, GSN, LMAN2, PEX5, PKP1, CTPS1, DRG1, PIGT, H3C15, PUM3, MRPS17, KDM1A, PSMC4, HSPA6, AURKB, KRT4, SPIN1, RAB34, LRRC40, LUZP1, FARSA, MAGT1, SNRNP200, EIF2S2, VIM, AKAP8L, NDUFA9, RBBP6, HERC5, ZC3H15, NPM3, GRSF1, FTH1, TXNL4A, LAMC1, BMS1, SERPINB3, SUN1, PGAP1, PSMD4, IDI1, TTC13, AP3B1, ARPC4, BIRC5, NDUFB10, DNAJB2, VIRMA, HNRNPUL1, RSL1D1, PHLDB2, MYH4, GTF2I, RALA, STT3B, CDCA5, E2F8, HLA-B, DNAJC7, SRPRB, PPIP5K1, NEFL, ATP2B1, NOTCH2, PRDX3, SLC25A1, DOCK7, RPS11, CCT7, ERLIN2, MAGOHB, BMPR2, ADSL, ACTR1A, MGAT2, CKAP4, IGF2BP1, C1QBP, RCN2, ARL10, BAIAP2, ZIC4, ZNF638, MTHFD1L, MSH6, GRTP1, SLC16A1, GRM4, ACADM, UTP4, NBR1, PRRC2A, HSP90B1, TM9SF4, KRT10, CPSF2, ARHGEF1, TMPO, PACSIN3, PRMT1, KRT77, LSM4, RAB35, UBE3C, PCBP1, SOD3, RRP15, COPG2, ATP1B2, TMEM165, SON, FLII, VDAC2, FIP1L1, TOR1AIP2, PALS1, L3MBTL2, SLC25A3, RBPJ, C8orf33, F5, DDX52, SMN1, ALYREF, DSG1, DDRGK1, HSPA5, NT5C2, PSMB1, CDK1, ABCF2, DSC1, XPO1, TMOD4, ADSS1, ARPC1A, DNAJC2, TRMT112, CD63, LSM11, SMARCC1, HUWE1, MFGE8, PRPF3, KARS1, PSMD14, SRL, PAWR, RAC1, LARP4B, ALDOA, GANAB, RAI14, SNRPA, ATP6AP1, PLPPR2, POLR2B, HMGN3, EFHB, KRT78, NIFK, PTS, RPA1, PFDN2, ATP6V1C1, TMCO1, PREB, SMPD4, UGGT1, EMC7, RPS23, EIF4B, DARS1, PSMA1, HECTD1, KRT16, DYNC1H1, SKIC2, SCO2, AP2M1, TFIP11, DHX15, POLDIP2, MRS2, RBM25, TRIM27, PARK7, RTCB, MYBPC2, USP10, PDLIM7, CACNB1, BLMH, KIF1A, POLR1B, SPINDOC, MTMR14, RPS25, TP53, RIOX2, MATR3, CSDE1, SYNJ1, GCN1, SNRPB2, SEC16A, AIMP1, RTRAF, AAMP, LTF, STAU1, GEMIN4, NUP107, RANBP1, KRT2, NMD3, P4HA1, AQR, METTL13, KLF7, CMTR1, KPNA3, SLC25A13, ATP6V1B2, CAVIN1, EIF3D, YIPF6, LNPEP, ARPC5, CYB5R3, GIPC1, CAAP1, PNPLA6, CORO2A, ST7, FLG2, TPI1, ALDH3A2, RPS9, GOLGA3, RCL1, CSNK1D, HDAC2, TUBB4B, EMILIN1, KIF11, SFXN1, PRDX1, CORO1C, RRP1B, PAK1IP1, CLPTM1L, G3BP1, UBAP2L, FAU, EIF3G, HSFX2, KRT23, TPM3, CAMSAP3, PPT1, MYO18A, NUDT21, MACROH2A1, GNA13, NDUFA13, TELO2, MT-CO2, ISY1-RAB43, ALOX12B, PPIE, KHDRBS3, DDX1, HMGN2, ANKFY1, CD163L1, RAD23B, SRP54, DLD, EEF1A2, MRE11, FASN, XRCC6, HEXA, AGK, PPP1CB, CHTOP, BAG6, XAB2, EFHD1, NDC1, SLC1A3, CPSF3, MSI2, ACSL1, YBX3, RAD21, APBB1IP, ARPC3, HSP90AB1, DCTN1, THOC3, PFKFB3, MRPL12, HADHA, PTGES3, ATP5F1C, WLS, BMPR1A, UTP18, PRMT5, NCBP1, RPS3A, DHCR24, HOMER2, HK1, PSMC6, BRIX1, RPL9, FAM120A, PSMA4, CLINT1, PVRIG, AFG3L2, PAIP1, UQCC5, TMED9, SNRPF, OS9, EMC4, ANKHD1, MRPL48, MAN2A1, CCDC88C, HMGN1, PTPN3, USP7, RAB18, SMARCC2, DIMT1, STIP1, G3BP2, SF3B4, MFN2, CMBL, ELL2, WDR77, SVIL, PRP4K, GNAI2, SKP1, RPL36A-HNRNPH2, CLTC, GPI, TRAP1, EXOC8, FUT8, ATG9A, MBP, YWHAZ, SRSF9, MYO1D, HNRNPK, SLC4A2, RPL11, PNKD, GBA1, TAF15, NCAPG, GNB2, PPHLN1, DNAJB6, TMED1, SUMO3, RPA2, HRNR, STAU2, VARS1, SMARCB1, H1-10, TEX10, ARCN1, TNPO3, KHSRP, PRPF4, DHODH, IPO8, PM20D2, USP15, SMCHD1, GALNT1, SH3BGRL2, SSR3, TMOD3, KRT13, RAB6B, SRSF6, RNGTT, CLTA, CCNC, RFC3, MTREX, UNC45A, ELOC, PON2, GSTP1, SKA1, GJC1, SKIC3, CPSF7, RPL7, CTNNB1, IFT88, TASOR, ATP1A1, CBR1, ILF3, CS, RANGAP1, CTNND1, GSTM4, MYCBP, THOC2, NPEPPS, EXTL3, TUBB6, CDC73, CALML5, PAF1, AZGP1, PTCH1, SRSF2, DNAJC9, DLAT, PSMD8, RPLP1, YWHAB, ABCB10, GID8, APP, PPP2R1A, RAP2B, PLS3, PLD3, PIK3R3, CTSA, FANCD2, IGF2BP3, SERPINB12, IPO5, COPB1, NUMA1, PPIB, TOR1AIP1, RAB3GAP1, AMFR, NUP205, CDC37, NOP56, DNAJC19, HMGA2, LMO7, SF3B2, NRBP1, DHFR, WDR33, RNF170, OTULIN, IGLL5, SRRT, LIMCH1, STT3A, ATP5F1A, UFL1, RPS8, XPOT, TUBGCP2, EXT2, ASH1L, SF3B6, UBL4A, DNAJB4, NCF2, EEF1D, HNRNPL, WDR82, SDF4, CDC40, PSMC2, SEC23B, PSMA3, FKBP10, GSTM5, ERCC6L, REST, TTLL12, PDIA3, NUP98, FBF1, USP33, EIF2A, HDX, SARM1, COL4A3, XPO5, FBLN5, SND1, GPC6, PDZD11, ENO3, RBM45, GALNT2, KEAP1, DDX41, NCBP3, TOM1L2, SNRNP40, AIFM1, RPL22, RBM15, PSMD13, DYNC1LI1, NDUFS7, MCM5, EIF6, TMED5, LSM10, GNL3, NME2, MRPS7, COPA, DDX23, CIP2A, ANXA5, CTNNA1, RPL13A, UBN2, FEN1, SNRPC, KRT12, CFAP74, STX7, GOLGA2, PRKCSH, TARDBP, EIF4E, ILF2, SYNPO, ATP2A2, EIF4G2, SEL1L, JAK1, MRPL54, SNRPN, KPNA2, STAC3, SCYL2, GRWD1, TFCP2, GPC5, ELP1, NDFIP2, RAB32, RPL4, TNPO1, CSTF1, BZW1, CHERP, TMA16, MRPS23, ATXN2L, HAT1, VPS35, TTK, NUP133, AP3D1, RBM5, CMAS, DNAJC10, WNK1, KIF5B, PSPC1, LMNB1, ABCE1, CAD, ACACA, GPRC5A, CUEDC1, ACLY, EPRS1, DHX57, RPL3, KIF2C, IK, MYO6, SAAL1, SNAP23, GHDC, AUP1, PPIA, PSMD6, NUCLEOLIN, LMF2, CDSN, RPS5, GSTA1, CHMP4A, CSNK2A1, UMPS, EXOSC9, NCLN, YTHDC2, MAP3K7, UBA52, TSLIG3A, CNOT1, SPAG5, SLC25A5, NAA38, CCDC47, FAM241B, LRRC59, ALB, ZG16B, NOMO3, ZC3HAV1, KRT24, UQCR10, TMTC3, HMGA1, MYO1C, DKC1, EXOC6B, AKAP1, PKM, ATP6V1A, RPL27A, ANXA2, TET1, NUDT16, MMS19, ALDH1B1, RAB7A, DCTN2, PSMD10, PRSS2, EXOC2, FN1, HACD2, LPCAT1, ARPC5L, MYH9, PLD6, PIH1D1, TMED2, PABPN1, YWHAE, PFKM, PWP1, PSMA7, DCAF13, TRAM1, SDCBP, GTPBP4, HCFC1, ACAP2, SF3B1, NUP85, EFTUD2, CBX3, CHLSN, RBM26, FAM8A1, LGALS3BP, SAMHD1, FBL, CASQ1, SNRPD1, SRP68, EPB41L3, F8, CPD, YWHAQ, DNAAF5, RPLP0, UBA1, AMOT, ZNF207, SEC31A, SRPRA, RPS27, PA2G4, TAB3, LIG3, EIF3C, RPN2, YARS1, HNRNPUL2, TGM3, RRAS, SRRM2, PABPC1, VPS4A, AHCY, DNAJB14, MAPRE2, NCBP2, FUBP3, DNAJB1, HMOX1, XRCC5, WDR36, SSRP1, TAF4, HNRNPAB, UBE2O, SAP18, SLTM, USP5, ETFA, GSTA3, WRNIP1, SMC4, DRAP1, TWF2, PLP1, RPL36, LBR, MSI1, OAT, HP1BP3, TIMM50, SPCS2, KHDRBS1, PRKDC, FRG1, CASP14, HSPD1, XRCC1, AP2A1, EDC4, ALG1, RUVBL1, GTF3C4, LDHB, MYO1E, CHTF18, ZNF326, CAPZA1, EIF2AK2, RBM8A, TMX4, ACTL6A, MRM3, UPF3B, VAMP2, MYL9, TMEM259, SERBP1, RAB8A, DES, RAB9A, PSMD12, HSPBP1, YTHDF2, MYADM, PCDH17, GGCX, DDX17, NUP160, TMED7, TUBA1B, CSTA, PRPF31, SCAMP4, FYN, NPM1, NDUFA10, MYL12A, HNRNPC, CCT5, CALM3, PES1, ARHGAP11A, C1orf35, CEP170, TOP1, DDX6, EHD1, SRSF7, PDXDC1, PRKAR2A, RER1, PTCD3, ERI1, FZD7, TMEM97, CPVL, DDB1, PSMD7, MOB2, KRTCAP2, HDAC6, ACSL3, PDCD6IP, EIF3F, AARS1, DIS3, SFXN4, WDR26, CKMT2, PSMB7, RPL13, ESYT1, RPS6, ARHGDIA, KRAS, HNRNPD, KRT1, SERINC1, PGM3, USP9X, HAX1, MRPS9, CTBP1, POLR2G, SRSF3, PPP2R2A, PSMB4, GGCT, DGKE, VRK1, CAPN1, DSP, CPSF1, MRPL37, LSR, CAT, RETREG3, EXOSC7, PNLIPRP2, CRB1, FAR1, NPC1, FHL1, TBCB, DNA2, IQGAP1, LYN, OFD1, SNRPD2, U2AF2, FAM20B, GREM1, TRA2A, SF3B3, SACM1L, SNX17, PHB1, TUFM, SKIC8, VTA1, SFSWAP, PTRH2, CSE1L, EIF3B, TGFB2, MNS1, SEC23A, CDH2, MRPS10, RPL12, PRPF8, COPG1, FBLN2, SEC61B, PNLIPRP1, LARP4, RPS19, PPP2R5D, DEK, RSL24D1, BOLA2, DSC2, EEPD1, GNA11, ATP5F1B, EMC1, ATP6V0A1, PSMB5, P3H1, CENPV, IPO7, FLOT1, TPPP, STX10, RINT1, COXFA4, SATB2, RPL5, PNKP, CNOT3, RBMX, CBX5, AP1M1, EMC9, EIF2B5, CSTF3, MPHOSPH10, TUBB, SNW1, PNPO, TLE3, HEATR1, CAPZB, ATXN10, RAB13, MRPL49, MTX1, CPLANE2, NUP153, PLAT, DHX36, RP2, CCNY, CUZD1, FAF2, GPRASP2, IRS4, HBA1, RADX, AHNAK2, UQCRC1, BTRC, FXR1, PLEC, PPP1R15A, PLRG1, NSUN2, MOGS, TOLLIP, HSPA14, VCL, RHOT1, DNAJC11, CAPRIN1, NUP50, NCAPD2, MYBBP1A, SLIRP, NDFIP1, NDUFS8, PPM1B, RCC2, SF3A3, UQCRC2, SGTA, SSR4, EIF4A1, TPT1, VAPB, MRPS2, STRAP, EMG1, BCAS2, RPS4X, CDC50A, ASPH, IVNS1ABP, RBMXL1, ETNK1, LIMA1, WDR6, CEP72, PSMA2, SLC25A22, RRP12, NUP210, GTF3C5, RBM39, MGA, SLC25A4, NCAPH, SEC61A1, MYCBP2, RPS16, LMAN1, THOC5, RBM22, MCM3, VPS51, FAHD1, LRCH3, CFAP20, DSG2, DCANP1, DNAJA3, QPCTL, LIN7C, NUP155, PSMB6, RPSA, SF1, NEXN, NAT10, SMU1, NACA, SIDT2, USP39, PSMD3, RPL31, NAA15, EXD2, EIF2S3, MAP7, COL1A2, AURKA, TMEM184C, TTC5, BRI3BP, FDFT1, ZNF684, CLCC1, PCNP, DDX39B, BAG2, CCT8, MDH2, ZW10, ITCH, EIF4A3, CCDC124, RBMS1, ADRM1, EHD4, ESYT2, ADAR, RANBP2, RPL7A, SPART, TUBB2A, EMD, PSMA6, ALDOC, XRN2, LARP1, DPYSL2, SCAMP3, GET4, RIF1, NDUFV2, LARS1, PARP2, DHX9, CAND1, ARF4, PIGK, GBF1, PSMA5, ZC3H18, NIP7, RPS7, DBN1, SERPINH1, KRT14, NAP1L1, PSME2, TOP2A, EXOC4, SLC6A15, ACIN1, NASP, NXF1, H2BC18, RHBDD1, RAE1, SLC25A11, NT5C3A, SPECC1, NOLC1, BASP1, NSA2, RPS15A, CASP3, FLG, GLA, SLC38A2, LRPPRC, GPRC5B, TMEM33, CC2D1A, TBC1D15, HSPA2, RPL10A, PPIL4, MAP1B, NDUFA12, FLNA, MRPL53, RPL8, SF3A1, ARPC1B, STUB1, CACNA1S, MTOR, CIRBP, CWC27, PGRMC1, FABP5, RPL23A, CRNKL1, VTN, VDAC1, IARS1, MRPS11, MTX2, HSD17B12, CFB, RPP30, SNRPE, UTP15, EIF2S1, TFAM, CSNK2A2, WDR3, RPL38, KPRP, PDHA2, LAS1L, SCRIB, RWDD4, ASNS, RPS18, ATIC, SSR1, ATP6V0C, CCDC178, UBE3A, IMPDH2, ERGIC1, CEP55, TBL3, TOMM70, POM121, SCFD1, DLST, TARS1, ARMCX3, RPS24, KRT6A, SLC3A2, EEF2, UBAC2, SMC2, COPRS, SF3A2, APH1A, RRBP1, UGP2, RPL30, SCAF4, SAR1A, NCOA5, POLR1E, AIPL1, ERLIN1, COPE, RAD50, ACTB, ENGASE, RALY, MTA2, SMPDL3B, UPF1, EXOSC10, RHEB, COPB2, HGH1, CSNK1G3, PPP1R12A, TIMM23, TTI1, MRPS22, RPS15, NAF1, CANX, TWF1, MOSPD2, BNIP1, PCNA, TAB1, ABLIM1, TRIM10, CALR, DNAH12, TRIM72, TM9SF2, SNRPG, GTF3C3, GNG12, AHNAK, MAX, HS2ST1, SCAPER, DOCK6, CAPZA2, AAAS, SPCS1, PTPN1, CDCA8, PCDHA3, SLC9C1, RGS19, ZBTB20, RPL35A, DCAF7, RBM4, CCDC167, DSTN, TMOD2, B3GALT6, NKRF, PCOLCE, KRT75
